Paper: PMC7589851
Gene lists read by software from the paper's tables and supplementary files (Rummagene). Names were converted to human gene symbols, whatever the organism studied; row order is not kept.

Column: ijms-21-07627.nxml--Gen
Caption: control cells, and normalized to GAPDH, TBP and 18s using the primers shown in **Table 1**  Primer sequencesITGAVMMP13MMP1MMP9SOX9TBP18s
Genes (6): ITGAV MMP1 MMP13 MMP9 SOX9 TBP
